Source: Rummagene, which extracts columns of genes from supplementary tables. Genes are given as human symbols even where the study used another organism, and not in the table's order.

Genes (17): ACKR3, CCR1, CCR10, CCR2, CCR3, CCR4, CCR5, CCR6, CCR7, CCR8, CCR9, CXCR1, CXCR2, CXCR3, CXCR4, CXCR5, CXCR6
Column: fimmu-06-00609.nxml--Receptor
Caption: Chemokines are small (~8–**1**)  Key chemokine receptors and their ligandsCXCR and their ligandsCXCR1CXCR2CXCR3CXCR4CXCR5CXCR6CXCR7CCRCCR1CCR2CCR3CCR4CCR5CCR6CCR7CCR8CCR9CCR10

Paper: PMC4663243
